Paper: PMC9297641 (part 91 of 92)
Source: Rummagene, which extracts columns of genes from supplementary tables. Genes are given as human symbols even where the study used another organism, and not in the table's order.

Column: 12920_2022_1306_MOESM2_ESM.xlsx-GSE100163-Table_2_Co-expression_modules_results_of_datasets
Caption: Additional file 2. Co-expression modules results of datasets
Genes (1236): NFATC2, PPP3R1, KIR2DS5, CBL, S100A5, IL18RAP, PLXNB2, GNRH2, TNFSF8, IFNA5, NR0B1, IL21, S100A10, GHSR, IL21R, BMP8B, SH2D1B, PTK2B, NR3C1, KIR2DL1, MSR1, NR4A1, PSMD7, NUDT6, TEC, NOD1, FGF19, HNF4A, MAP3K14, JUN, RLN3, IFNAR1, ACVR2A, MPO, GRAP2, PSMC4, PSMD8, NR3C2, CD22, IL13RA2, DEFB119, TANK, IL6R, IL31RA, IL10RA, IFNA7, BMP6, HSPA1B, CXCR6, LGR6, SERPINA3, TRH, CSF2, ENG, IFNA8, LCP2, GALR2, SHC1, FSHB, AMHR2, C5AR1, CCL24, PYY, PSMB8, FLT3LG, THBS1, IFNA17, EED, PRLR, CRLF1, PIK3CA, SEMA3B, LPA, IFNA14, TINAGL1, KIR2DS1, FGF23, KLRC1, ANGPTL5, PPARD, PI15, GLP2R, PROCR, ARAF, STAB2, AMBN, KITLG, F2RL1, NCR2, FCER1G, IFNA13, CD40, PENK, PAK2, CD1B, PSMD3, FGFR2, CD3D, CASP3, CGB1, TAP2, HLA-DMB, ICOS, RAF1, SLC40A1, ANGPTL3, RXRA, IL26, LTB, PAK6, HTN1, NEDD4, RNASE2, CCL7, FGF16, MARCO, NPY, VAV2, RELA, BACH2, FAM3B, PLXND1, PSME2, PROK2, CD48, TNFRSF19, FGF18, CAT, CCR9, TAPBP, BMP3, DEFB121, SHC4, IL2, HSPA1L, EPO, TRIM5, LGR4, GDF15, NMBR, IL18, IFNA1, IL12A, NFKBIE, S100Z, JAG2, COLEC10, GFAP, PPARA, CRLF2, NR5A1, GHR, SEMA4D, CXCL2, DEFB118, TNFRSF17, HLA-B, IL15, NFKBIB, CREB1, JAK2, CSK, DEFB129, RAC2, SAA2, IL2RA, CLCF1, AHNAK, CCL2, CXCL12, CARD11, XCR1, THPO, NCK1, PSPN, PRF1, ITGAL, STAT3, CIITA, MASP1, AGTR2, PMP2, SKIC2, BPHL, CMTM1, TNFRSF25, PIK3R2, MAPK8, CD1A, IL27RA, S100A12, TRHR, IL5RA, NOS1, NFYB, THRA, TGFA, LTBP1, WFIKKN1, LTBP4, RXRG, KLRC3, IL7, BMP4, BLNK, KRAS, CRLF3, CRHR1, IL24, LHB, HTR3B, PTK2, CTSE, IL18R1, PDK1, CANX, UMODL1, ANGPTL7, CSF3R, UNC93B1, HTR3E, HLA-F, CX3CL1, GMFG, IFNAR2, TCF7L2, CCL15, VGF, SDC4, KIR2DS4, IL10, TSHB, PF4, CD244, CALR, FGF1, S100A9, OBP2A, VCAM1, ITK, AKT1, IFNA6, TCHHL1, NFKBIZ, HLA-DRB1, CDK4, JUND, LCK, GDF7, IL4, SSTR1, S100A6, PIK3CD, VAV1, LALBA, MC3R, TACR1, PLA2G2A, CNTF, SORT1, NPR1, SEMA6B, HLA-DPB1, HCST, KIR3DL1, SAA1, SECTM1, VIPR2, DEFB106A, HLA-G, AVP, GHRL, IREB2, CCL5, HRAS, ANGPTL4, PLCG2, NTS, HLA-DRA, GREM2, SEMA3A, SP1, CETP, BMP15, PLCG1, NOX4, HLA-DQA1, LIFR, CD40LG, DCD, ESR2, PROK1, RAC3, EDNRA, LANCL1, IKBKE, IL25, HSPA2, FPR1, HSP90AA1, ISG20, FCGR3B, PML, IL32, HLA-DQA2, GNRHR, CSH2, HLA-DMA, MUC4, MIF, HLA-C, PDGFB, DMBT1, GNRH1, RFXAP, PIK3CG, SH2D1A, EDN3, FGF2, TFRC, RETNLB, S100B, TNFRSF10A, EDN1, LTB4R, CCL4, IL9, VIM, PPIA, DES, DEFB107A, ORM2, HSPA8, S100A2, FURIN, GDF5, LYZ, FGFR3, SCTR, MAPK3, GCGR, A2M, CYBB, GPR32, TLR1, CSF2RA, LTF, IL17C, KLRC4, SEMA3E, DEFB105A, CD209, MTNR1A, DEFB128, EDN2, NMB, PLXNB3, GRB2, SEMA5A, EGF, HTR3A, NR2E3, NFKBIA, CD28, FGFRL1, IKBKB, CGB8, PTX3, KLRK1, CXCR3, MLN, LCN9, SRC, INSL3, SEMA4C, SEMA4B, MIA, IFNB1, IL2RB, SFTPD, PRLHR, KIR2DL2, S100A14, UBR1, PNOC, HNF4G, IL22RA1, LACRT, SYTL1, S100A7, TEK, DEFB104B, R3HDML, CSPG5, ESM1, MTNR1B, INPP5D, PGLYRP4, PTGS2, LTB4R2, PGF, BPI, GAST, LEP, PDGFRL, ACVR2B, CLEC4M, TUBB3, CLDN4, ICAM1, CD81, TNFSF12, GALR3, CXCL3, MAPK1, TNFRSF6B, OSM, TNFRSF13B, IL3RA, HDAC1, EBI3, RORA, INS-IGF2, HLA-DOA, MET, FABP5, BST2, BMP2, NDP, MUC5AC, PLAUR, NFAT5, GUCA2A, ISG15, NR2E1, FGF4, LTBR, CER1, OAS1, CMTM8, FGFR1, F2R, IFNW1, AKT3, PPP3CB, APOBEC3F, CD320, TNFRSF12A, BCL3, PSMD1, PDF, ZYX, VTN, PPP3CC, HLA-DOB, IL1R1, FABP4, OXTR, ACO1, MCHR2, IL36R, AGRP, SEMA4F, DUOX1, SYK, NFKB1, IL17RE, BMP10, TBK1, IFNA10, PSMD5, ANGPTL6, GBP2, SEMG1, GHRHR, FABP7, IL17F, CTSB, PTGER2, PPY, NPPC, CALCA, CYLD, PSME3, CR2, SEMA3G, NRG3, PSMC5, HLA-E, LEFTY2, BID, TNFSF18, CYSLTR2, MPL, CRP, LCN10, IFITM1, IL1R2, BMPR1B, CAMP, PF4V1, PTGDS, IL17D, CGB2, OPRK1, PSMD11, IL17RB, TMSB4X, LCN8, RETN, SFTPA1, LCN2, AVPR1B, MMP9, PLXNA1, IL6ST, NFYC, KLRC2, GMFB, S100A13, CD247, NRG1, NOX5, FGF14, ELAVL1, OGFR, CRIM1, PIK3CB, ITGB2, LHCGR, ADM2, PLSCR1, IL27, CCRL2, PIK3R1, CD3E, SSTR5, IFNA4, GDF10, PDGFA, TNFRSF1A, TLR2, TNFRSF8, GALP, TNFSF11, PPBP, ACVR1B, TNFSF4, ADAR, DEFB134, TGFBR2, PSMD2, NFATC4, TNFSF9, BMP7, NCK2, C3, CDH1, AVPR2, SH3BP2, RAET1L, LRSAM1, FGF3, TXK, IL22RA2, IFNGR2, NR1D2, TNFSF15, ULBP3, LECT2, AGT, DEFB114, CCL4L1, CBLC, CXCL16, CCL3L1, ESRRB, CXCL10, SBDS, LEFTY1, CXCL11, NRTN, RBP2, DEFB124, FLT3, PI3, BMP8A, SEMA4G, IL15RA, SST, SCG2, APOBEC3A, LMBR1L, ESR1, NRG2, NR2C2, TGFB3, MC2R, DAXX, OASL, IAPP, CALCB, APOBEC3C, NODAL, HSPA1A, IFNA2, PTGER4, CTSL, NRP2, ITGAV, NFATC3, ROBO1, GKN1, IL1A, CGA, PDGFC, EIF2AK2, PLXNC1, HLA-DRB3, XCL1, BMP5, CD19, FGF21, NGFR, CXCL5, ADIPOR2, TNFRSF11B, AGER, APOD, CRIPTO, CTF1, TRIM22, HSPA4, GDF1, ADRB1, CBLB, HSPA6, GIP, MLNR, CHGB, HMOX1, AVPR1A, INHBE, RBP4, NR2C1, NTF3, ABCC4, DCK, RASGRP3, BCL10, CD79B, TOR2A, ORM1, TLR7, HLA-DRB5, EDNRB, ARTN, HMGB1, INSR, UCN, PLXNA3, SERPIND1, PPARG, IL10RB, HRG, FGF5, NCR1, INSL5, EPOR, TPM2, CD8A, PPP3R2, HTR3C, CCL17, CD79A, DEFB106B, AZGP1, CD1C, SOCS3, KIR2DL4, PSMC2, PTAFR, OGN, ILK, ISG20L2, APOBEC3G, CMTM6, NR6A1, CLEC11A, IFI30, FLT4, CD14, CCL3, FGF11, DEFB123, DEFA3, DEFA1, CTLA4, ESRRG, CALCR, CSH1, TLR8, NCR3, NR2F2, PTGER1, CXCL9, CD4, SEMA3F, TNFRSF21, RFX5, IL16, LBP, SDC2, PTH, TMPRSS6, IL33, ADM, RAET1E, CMTM4, FGF13, APOM, SEMG2, LAT, PGLYRP2, IRF7, SCGB3A1, IL3, PDGFRA, RFXANK, OXT, FSHR, TG, IL11, IFNG, HTR3D, IL7R, PDIA2, MDK, STC1, PCSK2, INHBC, CSRP1, CMTM3, ANXA6, IRF1, BDNF, INSL4, PSMD10, ACVR1C, MMP12, CXCL6, RASGRP1, COLEC12, S100A16, PRDX1, VEGFC, DEFB104A, NR1H3, GDF9, OSGIN1, IL5, HCK, RBP1, PSMC6, TYK2, IL12RB2, RNASEL, CCL1, GHRH, NR1H2, DEFA4, CRHR2, FABP2, CRABP1, SOS2, IL9R, ACTG1, VDR, CTSG, HLA-DRB4, RABEP1, GDNF, FABP3, IGF1R, NPR3, AQP9, CD86, GPR17, LGR5, HBEGF, FAS, PGLYRP3, GZMB, IRF3, NFYA, TPT1, OLR1, CXCL1, PIK3R3, LCN6, DEFA6, IL2RG, KIR3DL3, C8G, IL19, LYN, GIPR, MAP2K1, KIR2DS3, FGF7, TAC1, GNLY, RLN2, SDC1, GRP, CD72, KNG1, PLTP, SSTR2, CCR10, ADRB2, CCL19, IL4R, ANGPT4, TIE1, FGF6, KIR3DL2, ADCYAP1R1, SCT, TGFBR1, TNFAIP3, CCL13, TGFB2, AR, SFTPA2, CALCRL, LIMS1, PTPN6, RARA, IL1RN, NRAS, LRP1, ADIPOR1, GSK3B, TNFSF10, CMTM7, WFDC2, GPHB5, HSPA5, ACTA1, BIRC5, TK2, TNFRSF10B, PCSK1, RARB, CD8B, PMCH, TNFRSF4, BMPR2, SHC3, GDF11, BRAF, PDGFD, NR1I3, INHBA, IFIH1, PRKCQ, TGFBR3, CCL22, UCN2, HDGF, THRB, AKT2, SLC22A17, SPP1, TNFRSF13C, TNFRSF18, FGF22, PSMD13, EGFR, NOX3, PAEP, RELB, TXLNA, DEFB112, RBP5, NR5A2, NRP1, CSF1R, DEFB103A, PLXNB1, CCR3, CMA1, S100A11, RNASE7, NPPB, ANGPTL2, GREM1, PDCD1, AMH, PSMD14, PSMC3, FGFR4, IRF5, ROBO2, CCL27, NR0B2, DDX17, DEFB127, SEMA6C, ANGPT1, DEFB125, DKK1, CDC42, SEMA6D, SHC2, CCL28, CSF2RB, SLC29A3, VEGFA, FGF12, SEMA4A, IL20RA, IL33R, IL12RB1, NR1D1, RIGI, LTBP3, FGF9, DEFB136, KLKB1, CCR5, IL13RA1, DEFB1, NR1H4, ACVRL1, OPRM1, IL11RA, SEMA3C, GRN, HLA-DPA1, LMBR1, TFR2, HGF, ARG2, CD1D, TMSB10, C3AR1, BMP1, RXRB, CNTFR, LIF, RABEP2, MAP3K8, CGB7, IL38, SEMA3D, S100A8, SDC3, BECN1, PLXNA2, TSLP, REG3G, UCN3, FCGR3A, TGFB1, TNFRSF14, PDYN, PGRMC2, IKBKG, FCGRT, CCR8, TNF, GPI, IL23A, ELN, MC4R, OSTN, CCL16, CACYBP, VAV3, MICB, PTGFR, CCR4, CCL14, ECD, PTHLH, DEFB126, LEAP2, WNT5A, FYN, PIK3R5, INHBB, FGR, HLA-DQB1, CD1E, IL12B, AREG, ROBO3, TRPC4AP, B2M, GLP1R, CKLF, FCN2, SOD1, ALB, CXCL14, MX2, RORB, IL22, PRL, ZAP70, CST4, DUOX2, CMKLR1, ARRB1, TYROBP, OBP2B, PSMD6, AMELX, BMPR1A, OPRL1, SPAG11A, CD74, CXCR4, PRTN3, NENF, PGLYRP1, TMSB4Y, S100P, KCNH2, CCL20, MC1R, TNFSF13, ULBP1, PAK4, TRAF3, MAPT, CCK, FABP6, RHOA, STAT1, AZU1, CCR7, PAK1, GH1, IFNGR1, NPPA, TNFRSF10D, MAP2K2, CCL26, IGF2, PTN, NFATC1, IL6, TSHR, GCG, TNFRSF9, PTPRC, PTPN11, CGB5, MALT1, CHUK, PLAU, PRLH, MICA, TAP1, SLIT2, DEFA5, BTK, HLA-A, PRDX2, OPRD1, SPINK5, NR4A3, PSMC1, RAC1, NR2F1, INHA, IGF1, KIR2DL3, GH2, FASLG, LCN12, IL17RC, LILRB3, LCN1, SEMA5B, CCL18, FGF8, NRG4, LTA, CXCL13, ANGPTL1, TNFSF13B, RSAD2, TNFRSF11A, IL17RD, RLN1, MBL2, NPFF, FGF17, PRKCA, CRABP2, PTGER3, KDR, RAET1G, CCL8, BRD8, PSME1, GDF6, PSMD4, SLC10A2, PROC, TNFRSF1B, HAMP, APLN, FAM3C, NOX1, CCR6, NR4A2, SLPI, IFNA16, IL1RAP, ZC3HAV1, CCL3L3, TNFSF14, IL1B, CTSS, S100A1, ADRM1, LEPR, GDF3, FGF10, JAK1, RORC, GDF2, CMTM2, MR1, S100A3, FAM3D, KIR2DL5A, SEMA6A, CHGA, CCR1, CORT, REG1A, IL17B, VIPR1, TNFRSF10C, UTS2, APOH, AP3B1, PTGDR, TNC, NDRG1, IL13, TLR4, FOS, MX1, C5, HFE, CSF3, TLR3, CD3G, MAPK14, SEMA7A, VEGFB, IL23R, IGF2R, PDGFRB, POMC, VIP, CCL11, ADIPOQ, PGR, OSMR, IFNK, CRH, HTN3, SOS1, S100G, MASP2, IL31, CCL25, FCGR2B, SLURP1, DEFB108B, PDIA3, RBP7, NEO1, LGMN, CSHL1, CX3CR1, HSP90AB1, IFNA21, JAG1, STC2, CCL21, NR2F6, PRKCG, KL, DLL4, PPP3CA, GPHA2, CMTM5, INSL6, DEFB110, NR1I2, ZC3HAV1L, PAK3, SLC11A1, FLT1, GNAI1, ICAM2, CYSLTR1, EPGN, AGTR1, KLRD1, HTR1A, SLIT1, CCL23, RNASE3, BTC, ESRRA, CSF1, TAPBPL, RARG, EREG, INS, FGA, SOCS1, PGC, FGF20, XCL2, GAL

Column: 12920_2022_1306_MOESM2_ESM.xlsx-GSE102466-probes
Caption: Additional file 2. Co-expression modules results of datasets
Genes (1257): NOD2, CRH, FCGR3A, APOBEC3G, FLT3LG, OGFR, TNFRSF13C, S100A10, S100B, PTH2R, CXCL1, IL10RB, S100A14, PIK3CG, PTGER2, HLA-DQA1, JUN, IL9, ABCC4, AVP, HSPA5, CD1A, FSHB, NPR1, KLKB1, TMSB15B, ANGPTL4, HLA-E, GH2, ZYX, TLR2, IL15RA, FCN2, PRLH, IL17RB, PDK1, PTGFR, IL15, NTF4, S100A11, EBI3, CLEC11A, MASP2, UBR1, CMTM3, GDF3, CMTM2, NR2E3, FLT3, HLA-DRA, CRABP1, INSL6, OPRM1, CCL13, TMSB4Y, PROK1, LGR6, EDNRB, IL6R, LTBP1, MIF, INHBA, XCR1, NEO1, DEFB118, FGFR2, IL2, LTBP3, WFIKKN1, FGF7, FCGR3B, ANGPTL5, IL33, CD244, OSTN, LCN10, LHB, PIK3CD, GPHA2, PLXNB1, NR5A2, PMP2, VIPR2, PSMD8, TNFRSF11B, LALBA, PF4, NR2F6, RBP5, SH2D1A, HSP90AB1, NENF, IL17C, IL20, AMBN, TNFRSF17, IL24, RBP1, TNFSF18, NOS2, NRG2, RASGRP3, FGF4, CSF1R, IFNA7, LCN12, PTGER1, PTAFR, TRAF3, NPR3, KIR2DL1, CCR9, PIK3R3, PSMC4, GALR3, CRHR2, ITK, CD3G, IL11, GHSR, SDC3, CIITA, SERPINA3, CCR1, ADAR, RABEP1, SFTPA2, PIK3R5, NRP1, CALCA, NR0B2, HSPA1B, MAP2K1, PTGDS, ROBO1, IFNE, CSK, LCN6, MAP3K8, PTH1R, TXLNA, PDGFB, TMSB10, TGFB3, STAB2, TSHR, NR2C1, NGF, GNRH1, SCG2, PDGFRL, VAV2, TYROBP, TLR4, MC3R, PLXNA2, LBP, IFI30, GDF15, TRHR, DEFA4, CD247, SSTR1, KLRD1, IL23R, TAPBPL, IFNAR2, HTN3, PLXNA3, GIP, HGF, WNT5A, S100A9, GDNF, PTK2, NR4A1, DEFB132, STC2, NAMPT, BLNK, CCL11, CXCR5, NMB, ADM, NR2C2, PPARD, PPP3CA, LPA, LRSAM1, HSPA2, MAPK14, FAS, LTBR, LIMS1, TNFRSF10C, SEMA4A, IKBKG, ITGAV, CYSLTR1, GAST, RLN2, C5AR1, PIK3R2, PTN, SEMA3C, IL19, FAM3B, HMGB1, CCRL2, IRF1, NR1H4, IL2RA, IFNA8, NR3C1, AP3B1, GFAP, TBK1, ELN, SLC11A1, PDIA3, GNRH2, LGR5, CCL18, LEAP2, SEMA6B, IL20RB, ROBO3, GALP, LTBP4, ISG20L2, CD1C, HRG, SEMA3A, NRP2, FABP5, BMP4, IL18RAP, TNFSF8, CSF1, ERAP1, AR, FASLG, ITGAL, PTPN11, KCNH2, IL33R, HLA-DPB1, TMSB4X, PRDX1, APLNR, NTS, VCAM1, IFNA16, IL27RA, NPPC, CD48, VEGFB, SSTR2, GDF9, CD3E, LCN8, PPP3R2, ADIPOR2, AMELX, DCK, ESRRB, A2M, SSTR5, NR4A3, RARA, CCL26, MTNR1A, PNOC, LTB4R, DEFA5, GDF10, HLA-G, CD74, HSPA1A, ANXA6, PGC, IL1R2, CCR7, SEMA3B, CD1B, IFNGR1, INSL5, IL9R, ARRB1, NFKB1, PLXNB2, ANGPT1, MCHR2, NPPA, RLN1, NOX5, S100P, DCD, RASGRP1, ACTG1, IL13, CD209, LCNL1, PGLYRP3, SEMA3E, IRF9, HTR1A, PIK3CA, LCP2, NFAT5, MICB, GLP2R, HCST, CYBB, DEFB116, AZGP1, NR1I3, NFKBIB, MCHR1, VEGFA, IL25, BTK, PLA2G2A, ANGPTL7, NUDT6, HRAS, ACVR1B, TNFRSF14, PPP3R1, IL17RC, BIRC5, IFNG, VEGFC, AQP9, CCL19, GRAP2, ZC3HAV1, S1PR2, NEDD4, CXCR6, INSR, DEFB1, VIP, TGFBR3, PPIA, CXCL11, TNC, NRTN, CRP, HTR3B, IL20RA, SCGB3A1, CXCR2, GCGR, PLXNA1, IL12B, HLA-DOA, HTR3E, IL38, TIE1, S100A1, CD8B, PSMD13, PAEP, GHR, IL2RG, IRF3, ADM2, PSMC1, SH2D1B, NR5A1, PGLYRP4, FGF16, TXK, DUOX1, DEFB4A, IFNK, NFATC4, IL1R1, IL12A, AGTR2, CHGA, NFKBIZ, GRN, BST2, MLNR, DLL4, CLDN4, DEFB124, CXCL10, HSPA1L, LMBR1, HFE, FGF11, NPPB, MAP3K14, MC2R, FGF17, PF4V1, IL12RB1, IL22RA1, BMP2, IL10RA, CSF3, CALCR, PGF, BTC, DEFA6, CCL5, CAT, PSPN, CD1D, RLN3, OGN, PTGDR, BMP7, MPO, THBS1, SEMA6D, CASP3, KDR, RXRB, PAK3, NRG3, HTN1, SDC2, MX2, TNFSF4, SP1, MAP2K2, IL6, HLA-DRB5, CBLC, CD19, TINAGL1, RSAD2, TGFBR1, SBDS, TFR2, ANGPTL3, TYK2, SCTR, PLTP, TAPBP, KLRC4, PIK3R1, OSM, SLURP1, CSH1, AGER, IL36R, PPARA, CD79A, ADRM1, IL1RN, DAXX, GNAI1, PPP3CB, B2M, IFNAR1, ORM1, CD40, CHP2, TNFRSF1A, S100A6, CTSB, HSP90AA1, PRKCA, APOH, IL13RA1, BRD8, VGF, CDH1, EDNRA, CXCL16, SEMA4B, PSMD11, CD72, LACRT, CX3CL1, IFITM1, SEMA5A, BMP8B, GCG, APOM, GUCA2A, NFYB, CGA, NR4A2, TNFRSF10D, PDGFD, MLN, PSMC2, DEFB136, GNRHR, LMBR1L, HTR3C, PLXND1, TNFRSF25, NFATC2, ADIPOQ, VIM, KRAS, RFXAP, GKN1, OPRL1, LTBP2, PROC, FGF13, HLA-A, GHRH, INHBC, FYN, PGR, BCL3, FABP4, EGF, CAMP, ERAP2, FABP6, LGMN, AGTR1, KIR2DL3, BMPR1A, BPHL, IFNA4, CRABP2, PLAUR, CTLA4, RELB, PPARG, IL21, PSMD5, LGR4, RXRA, ARTN, CCL3, CCL17, IREB2, IFNB1, CCL8, S100A5, VAV3, TMSB15A, CD320, CD79B, PTH2, MICA, SKIC2, ANGPTL6, GRB2, CXCL5, PGRMC2, MANF, PTHLH, CX3CR1, PRKCG, HLA-C, GREM1, PLCG2, CCL28, VIPR1, OSGIN1, MALT1, IL26, NFKBIA, CHIT1, RNASE2, CREB1, BMP15, IGF1, TNFSF12, TNFSF14, BMPR2, IL18, HSPA4, ESR1, TPM2, FGFR1, RXFP1, TACR1, TEC, IL17A, CDC42, PRL, HLA-F, TNFSF10, FGF5, DEFB115, PCSK2, GRP, JAK2, GHRL, AVPR1B, ACVR2A, PPP4C, IGF2R, INSL4, RAC2, PROK2, IL2RB, ICOS, VTN, IFNA21, CRIM1, FGA, IL17RE, THPO, KIR3DL1, TMPRSS6, IFNA2, NR2E1, RXFP3, NR1H3, MET, S100A7A, BACH2, PML, IFIH1, NPY, PDGFRA, AZU1, KL, SOS1, AVPR2, FGF19, PRDX2, LCN9, ECD, SLIT1, CCL2, CSF3R, PTGER4, IGF1R, PPP3CC, FCGRT, DEFB113, TNFRSF1B, PSMB8, CALCB, PSME1, NFYC, OBP2B, PMCH, CACYBP, AREG, NOX3, STC1, BECN1, DEFB128, IL16, LRP1, RAC3, JAK1, TGFA, ADRB2, FGF10, FABP9, CSF2RA, CSHL1, CXCR1, FOS, CMTM7, RORC, GDF6, CD22, NGFR, TLR8, UCN2, SST, SRC, NR1H2, LEFTY1, IKBKB, CRLF1, SEMA4G, IL21R, IL13RA2, IFNA17, GDF7, TRH, CCL25, RAC1, VAV1, IRF7, IL5RA, NOD1, SLIT2, ILK, F2RL1, IFNGR2, PENK, CCL21, SEMA3F, AMHR2, CMTM5, S100G, IL17RD, IL17RA, TEK, KLRC2, HNF4A, HLA-DPA1, REG3G, NFATC3, HSPA8, SEMA4C, KLRC3, ISG20, SLC22A17, TLR7, TSHB, NCR1, C3, TGFB2, TNFRSF9, CRLF2, WFDC2, LEPR, CSF2, CTF1, THRB, INHBE, C8G, ACVR1C, TLR3, PAK1, NCK2, CRLF3, PLXNA4, HNF4G, ISG15, PGLYRP1, IL34, CGB1, SYTL1, OSMR, MBL2, CCL20, ANGPTL2, SEMA3G, GMFG, SEMA7A, CXCL6, MSR1, COLEC12, IL7R, CXCL13, CHGB, ESRRG, PROCR, RBP4, FGFRL1, CR2, ITGB2, RXFP2, PRLR, OASL, THRA, PRLHR, PDCD1, GPI, GDF11, NCR3, PTPRC, IL4R, SH3BP2, INS-IGF2, S100A12, IFNA5, IL31RA, JAG1, GH1, CD14, PYY, CCL27, CCK, CLCF1, SORT1, TNFSF9, LCN15, LTB4R2, FAM3C, DEFB123, PTH, TGFB1, CXCL2, SOD1, CMTM4, CSPG5, TOR2A, CSF2RB, EGFR, SDC1, CER1, DEFB125, RARB, MPL, SFTPD, CKLF, CCL22, RETN, CD8A, MTNR1B, EREG, UCN3, ARAF, SYK, DEFB135, LIF, ULBP2, INHBB, HDAC1, HMOX1, TK2, PSMD10, CTSG, PDYN, CCR5, CMA1, SAA1, PLXNC1, TG, TAC1, SCT, FGF23, HTR3A, APOBEC3F, LTB, CHUK, IL17B, SEMG2, NMBR, MMP9, AIMP1, FPR2, PDGFA, LIFR, BMP6, ADCYAP1R1, NDP, TNFSF15, CXCL14, GLP1R, TCHHL1, DEFB126, GHRHR, NR3C2, CETP, DEFB127, SOCS1, RELA, FGR, LCN1, RHOA, KITLG, AKT2, LYZ, CARD11, IL5, TLR1, CNTFR, FGF9, S100A16, FIGNL2, IL1RAP, KLRK1, FGF1, TAP2, NTF3, REG1A, PI3, GZMB, DEFB119, CD40LG, SOS2, CANX, NFATC1, PLAU, CD4, MUC4, PSMC6, TYMP, CD3D, TNFRSF21, BID, CMKLR1, FABP2, HCK, FAM3D, BMP5, ESRRA, RXRG, EPO, NR2F1, LHCGR, SEMA5B, CXCL3, GDF5, LEP, IL6ST, IL7, LECT2, RFX5, ROBO2, PSMD3, CXCR4, MDK, SEMA3D, CTSE, IL22RA2, NRG1, PPY, FGF12, AHNAK, ACVRL1, PSMC5, RAET1E, ESM1, FGF8, XCL1, GDF2, CXCR3, AGRP, CTSS, ULBP1, EDN2, BMP3, SDC4, AKT3, FLT1, FURIN, IL32, DMBT1, FGF18, CALR, STAT1, SEMG1, TNFRSF10A, BCL10, RARG, FGF14, CCR6, IFNA6, CD1E, TRIM27, CELA1, DUOX2, LILRB3, CMTM1, IL23A, ACVR2B, HLA-DRB1, GNLY, BRAF, TSLP, PDGFC, PSMD6, RORA, PLXNB3, CCR3, PTPN6, PTK2B, HLA-B, GPR17, ULBP3, HBEGF, FCER1G, GALR2, SEMA6A, PSMC3, MX1, CCR8, NOX4, RIGI, CYLD, OXTR, AEN, SHC3, CCL16, FGF2, PSMD2, SHC4, IL10, DEFB112, DEFB129, GREM2, COLEC10, APLN, NOS1, TCF7L2, EPGN, RNASEL, HLA-DMA, PCSK1, PLSCR1, ELAVL1, PRTN3, CCR10, NLRX1, NPFF, JUND, FCGR2B, HSPA6, FGFR4, ZAP70, DEFB121, IL3, CLEC4M, HTR3D, FABP12, LYN, PSME2, ACTA1, HLA-DQB1, S100A8, TRIM5, S100A3, KIR2DL4, NFKBIE, PIK3CB, NRAS, PRF1, EDN3, PSMD7, SERPIND1, S1PR1, IAPP, NDRG1, CXCL9, CCL15, SLPI, MIA, CCL7, HDGF, IL4, TNFRSF4, UNC93B1, GSK3B, MR1, RNASE7, PDIA2, CD81, FGF20, IL1A, ARG2, TNFRSF19, CCR4, CORT, NCR2, INHA, DEFB114, IL27, RORB, TRIM22, MSTN, IL17F, CDNF, JAG2, ICAM2, SLC29A3, LCN2, HLA-DQA2, ELANE, DEFB134, KIR2DS4, GPR32, PGLYRP2, KLRC1, TPT1, TNFRSF10B, FABP3, MC4R, BMPR1B, CCL1, ESR2, POMC, TNFRSF18, OLR1, ACO1, EIF2AK2, IFNW1, PSMD1, PAK6, ICAM1, IL31, TNFSF11, PSME3, TNFSF13B, MAPK8, STAT3, OPRD1, DDX17, TNFRSF11A, HLA-DOB, MAVS, RBP7, LTF, SPP1, AKT1, NR0B1, RABEP2, EDN1, LEFTY2, IL18R1, NR1I2, MARCO, SECTM1, FPR1, MASP1, SFTPA1, IL12RB2, FSHR, CXCL17, FABP7, TGFBR2, CDK4, FLT4, TNFRSF8, NODAL, EPOR, LTA, TANK, PRKCQ, RBP2, F2R, RNASE3, PAK4, S100A2, DEFB110, GIPR, ZC3HAV1L, DHX58, TNFAIP3, KNG1, TUBB3, ANGPTL1, APOD, SHC1, AGT, NCK1, HLA-DMB, ADRB1, MMP12, PDGFRB, SPINK5, BDNF, APOBEC3H, MC1R, AVPR1A, PTX3, RAET1G, RAF1, R3HDML, NOX1, UCN, DES, DKK1, CMTM8, C5, TAP1, HLA-DRB4, SOCS3, UMODL1, ALB, CD28, FGFR3, ORM2, FGF6, ENG, PSMD4, IL3RA, CSRP1, IFNA14, CD86, CST4, INPP5D, PTGER3, SPAG11B, FGF3, OXT, SEMA4F, LANCL1, FGF21, TNFRSF13B, CBL, VDR, MAPK1, HAMP, IL11RA, S100A13, NFYA, GPHB5, MAPK3, RFXANK, EED, TNF, AMH, C3AR1, PI15, IFNA10, UTS2, MAPT, CMTM6, CALCRL, PPBP, TFRC, SEMA6C, OPRK1, CD70, S100Z, ENDOU, SAA2, NR6A1, GBP2, GAL, CBLB, UBXN1, RETNLB, NR1D2, PSMD14, LCK, RAET1L, SEMA4D, IL17D, SLC10A2, CYSLTR2, S100A7, GMFB, NRG4, BPI, BMP8A, CCL24, PTGS2, IKBKE, CXCL12, PRKCB, IL22, TRPC4AP, PAK2, NR2F2, IRF5, APOBEC3C, FGF22, OAS1, IDO1, BMP1, APOBEC3A, ANGPT4, IL1B, CCL23, CRHR1, TNFRSF12A, SLC40A1, ADIPOR1, PLCG1, BMP10

Column: 12920_2022_1306_MOESM2_ESM.xlsx-GSE121239-probes
Caption: Additional file 2. Co-expression modules results of datasets
Genes (1228): GDF11, OASL, NR4A2, LTBP1, IL26, NFKBIE, CXCL17, IL25, INHBC, NRP1, FLT4, IFITM1, CCRL2, ADM, NR4A1, EDNRA, RBP7, IFI30, CIITA, CX3CR1, CHGB, PCSK2, IL4R, INSL6, SEMA6D, TGFB2, PLXNA1, NMBR, ZC3HAV1L, CCL8, CHGA, SEMA5A, IFNA4, KIR3DL1, IGF2R, UCN3, NOX3, DEFB114, IL18RAP, IL17RE, UTS2, MAVS, EGF, ITK, ANXA6, ESRRA, S100P, TNFRSF4, EBI3, FGF7, PLXNA3, CCL4, PTH2, LPA, BLNK, CSF2, OPRL1, IRF1, S100A3, IFNAR1, MAP2K1, MAPK8, FGF1, GBP2, A2M, SLIT2, NFATC4, VDR, KIR2DL1, BMP3, PRDX2, VIM, OLR1, FGF2, IL13, UMODL1, EPO, RETNLB, NCOR2, DEFB127, PRKCQ, B2M, CCL17, CBLB, SDC3, ESRRB, NRTN, IKBKB, PI15, MC1R, SH2D1B, CCK, IL5, ARG2, ELANE, BCL3, CAMP, HLA-DMA, NR1H2, LBP, RIGI, TRIM27, ACVR1B, TRAF3, RXFP1, SEMA3A, PRTN3, HMOX1, PTAFR, IL13RA1, PMCH, CD4, NDP, TAP1, VIPR2, SERPINA3, PSMD2, BMP1, CANX, AMBN, CCL19, NFAT5, NR3C2, KIR2DL4, GHR, SDC1, ICAM2, PDYN, HLA-B, DEFB1, IL1R2, XCL1, BMP15, TNFRSF1B, GDF10, SEMA3C, KITLG, NPY, GNRHR, IL6R, IL10RB, TXLNA, IL36R, IL16, STC2, NTF4, SH2D1A, PDGFRB, JAG2, NPFF, C3, C8G, AGT, CXCL14, AGTR2, PPP3R2, CXCR1, BCL10, IL5RA, MCHR1, SPAG11B, ROBO3, MICB, GREM2, S100A9, ISG20, GCG, NCR1, FGF13, PPP3R1, IL33, RELB, TNC, KIR3DL3, KIR2DL5A, S1PR1, BMP8B, IFNK, INHBB, IL15RA, OBP2B, CYBB, SSTR2, AMHR2, FABP6, TNF, PSME1, GHSR, GDF9, CHP2, TCF7L2, PROK2, IL27, REG1A, CCL11, IL6, ADIPOR2, DEFB124, PDGFA, DAXX, CCL16, TLR7, VEGFA, UBXN1, OAS1, GKN1, DEFB123, PTN, LMBR1, FLT1, RNASEL, TNFSF9, CD72, SCTR, OBP2A, CD81, SLC22A17, AVPR2, LRSAM1, FCGRT, AZU1, KL, PTPN11, FGF14, MTNR1A, CACYBP, CCL5, CRHR2, CCR3, ADIPOR1, CLEC4M, DKK1, TYK2, FSHB, SYTL1, ISG15, C3AR1, TACR1, KCNH2, ISG20L2, IL3RA, BMP4, BRAF, HDGF, AREG, TLR1, CXCR6, AIMP1, PDGFRL, DHX58, VAV2, ZYX, XCR1, APOD, TNFSF15, NR5A1, PGR, CDC42, LTF, SEMG2, NDRG1, GPHA2, UCN2, HCST, CCL23, CMTM2, FGFRL1, TMSB15B, CCL20, IFNA1, ECD, FGF16, FGFR1, MX1, EREG, ICOS, PIK3CA, FCGR2B, PROC, JAK1, THBS1, SLURP1, RAC3, SLC29A3, HLA-DPB1, ENG, S100A11, NPR1, ANGPTL4, CD244, FGFR2, KDR, MSR1, PRKCA, PMP2, NFKBIB, NODAL, IKBKE, PLXND1, S100G, MMP12, LIF, IL2RA, FGF3, EDNRB, DDX17, SEMA4C, IL20, RFXANK, LMBR1L, CD40LG, MICA, DEFB119, PLXNA4, HLA-C, PLXNA2, IL20RB, RFX5, TMSB4Y, NRP2, CXCL9, SSTR1, KLRC3, INSL3, FABP4, CTF1, PPP3CB, SEMA6A, CXCL2, KIR2DS1, JAG1, TRIM22, GMFB, KIR2DL2, LEFTY2, OXTR, FGF20, PRKCB, FOS, NR0B1, KLRC4, IL10, HLA-F, SERPIND1, CD79A, RASGRP3, SDC2, ULBP2, PSMC2, RARG, GAST, PI3, MMP9, C5AR1, IL12A, DEFA5, BMP8A, POMC, IL12RB1, UCN, IFIH1, HSPA5, NMB, PAK6, PPARA, IFNE, ZAP70, CD3G, F2R, PDIA3, CELA1, CMA1, CCL24, GAL, IL18R1, TNFRSF18, NRG1, NPR3, TGFBR2, S100A7A, MC4R, CD209, GMFG, MLNR, FGF17, CMTM5, SRC, FAM3D, IFNGR2, IFNA7, CST4, RBP5, STC1, PROK1, ADM2, IL38, NR5A2, ROBO1, PTGFR, IL4, TNFSF18, OSGIN1, CCL1, PYY, CALCA, DCD, CR2, ACTG1, SEMA3D, MUC4, IL12B, VAV1, SORT1, NGF, NCK1, HGF, DEFB4A, NOD2, ADIPOQ, BDNF, VIP, FGF10, TNFRSF12A, HTN1, NFKBIZ, SCGB3A1, HLA-DOB, S100Z, PTX3, AVP, LCNL1, PIK3CD, IL2, S100A12, TMPRSS6, PTPN6, KIR2DS3, S100A1, PGRMC2, PSMC3, IL27RA, ACVR1C, STAT3, APOM, LCN12, THPO, CTSE, NPPB, CCR4, SLC10A2, CXCR2, PCSK1, PGLYRP2, RLN3, NTS, CD320, HLA-DMB, MASP2, TRPC4AP, IL21, CSF1R, CD3E, IL22RA1, PRF1, MLN, NFATC2, CD70, LYN, BID, ANGPT4, HBEGF, LTB4R, PIK3R2, GIPR, TMSB15A, PSMD11, NOX1, THRA, LCK, NR2F6, HSP90AB1, S100A13, IL2RB, FAM3B, LECT2, PRLHR, HTR1A, NR2C2, AGER, HCK, MAP3K14, APLN, CRH, CETP, NUDT6, CDH1, TYROBP, RXRB, AQP9, CRP, IL13RA2, SHC3, UNC93B1, TNFRSF25, SOD1, PTPRC, CCR7, AMELX, PSMD5, FABP3, ANGPTL7, PPARG, ITGB2, CMTM8, FGF5, TSLP, PF4V1, TNFAIP3, VTN, DEFB132, SST, SEMA7A, RLN1, SEMA5B, IL9, TSHR, TNFRSF11B, CXCR3, IL1RN, CGA, S100A10, APLNR, SEMA3F, EED, RABEP1, TGFB3, ESR2, TIE1, ADAR, CALCRL, CORT, PTGER2, GH2, TGFBR1, TNFRSF13B, IL20RA, RXRA, ERAP1, FPR1, BST2, GHRHR, WFDC2, IFNA10, BECN1, OPRD1, PTGDS, DES, PDK1, GZMB, PIK3CB, NR1D2, TNFSF10, LTBP4, PDGFC, LILRB3, LYZ, PSPN, LHCGR, LGR6, CALCB, FLT3, TFRC, IL7, PIK3CG, PPARD, CXCL11, OPRM1, TMSB10, PGLYRP1, CD1E, CCR1, BMPR1B, HLA-DQB1, HAMP, TAPBPL, SHC1, CSF3, RXRG, NOD1, TFR2, ELN, ESR1, TG, PSMC5, CTLA4, S1PR2, TLR2, CSPG5, HLA-DRB1, DEFA6, HLA-DRB4, SPAG11A, HTN3, TAP2, CD8A, RETN, WFIKKN1, CCL22, PDGFRA, MAPT, INSR, NRAS, GLP1R, IFNA16, RELA, ANGPTL1, SOCS3, CDNF, NRG2, IFNA8, S100A5, PGC, IL23A, IL17RB, MUC5AC, FCER1G, GPR32, NOX4, FABP7, SLC11A1, CTSS, CNTFR, CXCL1, PAK2, HSPA1A, JUN, VIPR1, IL23R, BMP7, VGF, SP1, EDN2, BPI, IL3, TNFSF14, DEFB125, IL34, IL1RAP, PDGFD, NR2F1, PTK2B, CRIM1, TNFRSF11A, LTA, MANF, ANGPTL3, LEP, NFKBIA, KNG1, FURIN, TEC, HLA-DPA1, SYK, FAM3C, SCG2, TLR4, APOBEC3C, IDO1, KLKB1, MALT1, IFNW1, RAF1, TLR8, NR4A3, ULBP3, HRAS, SFTPD, RXFP3, NGFR, HTR3C, IGF1R, CD1C, SOCS1, SHC4, GHRH, HTR3B, NAMPT, PLCG2, SFTPA2, PPIA, CCR9, PTHLH, HSPA6, ACO1, IL1R1, CD14, AR, IL12RB2, RNASE7, FGF6, NR0B2, CD86, SOS2, PTH1R, LGR4, ZC3HAV1, PSMD1, IL21R, PTH, NRG3, NEO1, CYSLTR1, PDGFB, IL18, CMTM1, GRN, RARA, APOBEC3F, ACTA1, RXFP2, IFNA2, MAP2K2, EDN3, SEMA6C, LRP1, ADRB2, RSAD2, DMBT1, LTBR, CSF1, CRABP2, GALR2, CBLC, CSRP1, SLPI, IRF7, FGF23, CAT, IFNA21, CD1D, GPHB5, IL22RA2, PPP3CC, PPY, PENK, NR1I2, IL17A, RNASE3, CD3D, RBP2, GRAP2, SEMA3E, PLTP, CXCL16, TRH, CCR6, NR1H3, NR2C1, ANGPT1, NCK2, SEMA4F, R3HDML, PSMD3, SDC4, LGMN, MR1, LGR5, APOBEC3G, CD79B, TBK1, ESRRG, CER1, CCL26, TGFB1, CD8B, NOX5, SEMA4G, OPRK1, NOS2, ICAM1, TGFBR3, TNFRSF1A, LIMS1, LTB, AP3B1, PRDX1, EIF2AK2, NR2E3, DEFB121, TNFRSF10C, BMPR2, CD247, MC2R, CRLF1, GALP, PSMD4, IL10RA, AGTR1, IFNA17, TAC1, TNFRSF14, LEFTY1, IRF9, IFNGR1, SPINK5, RBP4, TAPBP, RHOA, MARCO, PGF, S100A8, TNFSF4, RAC1, NOS1, CD1A, IL2RG, TPT1, CCL2, KIR2DL3, MSTN, IL15, OXT, HSPA8, NFYA, VEGFC, S100B, SEMA6B, CD40, CYSLTR2, ACVRL1, PLCG1, INHA, IL19, GRB2, NR2E1, BMP10, PRLH, LTB4R2, CDK4, MDK, OSMR, BACH2, HSP90AA1, LCN1, NR2F2, TRIM5, GDNF, TK2, PSMD14, CD19, INHBA, PRL, WNT5A, PPBP, ADRB1, CTSG, ELAVL1, PLXNB1, CXCL13, FABP5, CCR5, HSPA1L, CRLF2, IFNAR2, SLC40A1, MPL, FCN2, FAS, CXCL6, AVPR1B, PTK2, DLL4, TUBB3, CXCL12, HLA-E, CALCR, RORA, RFXAP, AKT3, CTSB, ACVR2A, CXCL10, LEAP2, NTF3, CMTM6, ADCYAP1R1, TNFRSF19, CLDN4, PSMD6, S100A7, MX2, INS, BMP5, ARTN, PTGDR, STAB2, MASP1, NR6A1, PTGER3, TNFRSF10B, TRHR, PDIA2, ORM1, PLAUR, CREB1, TNFRSF10D, PLA2G2A, INPP5D, BIRC5, PLAU, IL1B, FGR, RAC2, EPOR, MBL2, AZGP1, CCR8, PDCD1, CXCL3, OGFR, MCHR2, DEFB126, IFNA14, CSH2, CX3CL1, KRAS, RARB, GDF3, ANGPTL2, CCL27, GIP, ROBO2, RAET1E, VCAM1, HLA-DOA, MAPK3, RNASE2, OGN, PIK3R1, INSL4, AGRP, IL32, CSF2RA, AEN, AKT1, IL6ST, LTBP2, CCL21, PGLYRP4, CASP3, CMTM3, HLA-DQA1, DEFB118, TNFRSF13C, CCR10, FGF21, CSHL1, TNFRSF17, TNFSF8, CLEC11A, CSF3R, LCN8, CD28, PML, MAPK1, KIR2DS5, CD1B, SEMA3G, SOS1, PTGER4, RASGRP1, PROCR, JUND, DEFB129, TNFSF13, PLXNB2, FGF22, IL9R, FGF12, TSHB, INHBE, EDN1, IL11RA, KLRK1, GREM1, ILK, SH3BP2, BTK, CCL28, IKBKG, TEK, DEFA4, NR1H4, CCL13, CD48, TNFSF11, TNFSF13B, TNFRSF21, IREB2, GSK3B, LTBP3, LEPR, SEMA4A, ERAP2, SEMG1, IL17B, PPP3CA, ANGPTL6, FGF8, IL1A, NPPC, CBL, CMTM7, IRF5, GPR17, FGF4, IFNA5, S100A6, CD74, JAK2, NRG4, PLXNC1, IL17RC, CMKLR1, NCR3, MTNR1B, APOBEC3A, CSF2RB, PTGS2, ALB, SEMA4B, CYLD, NFKB1, RORC, ACVR2B, HLA-A, MAPK14, CCL7, NFYB, TINAGL1, PSMD10, CRLF3, CLCF1, PTGER1, GDF5, FYN, LCP2, TGFA, BRD8, IGF1, THRB, LALBA, S100A16, GPI, PSMB8, TXK, IL24, PAK4, LCN15, BTC, C5, TNFRSF10A, ITGAV, ARAF, NPPA, PIK3R3, PF4, CSH1, PSME2, BPHL, COLEC10, IL17C, AKT2, MET, TNFSF12, PNOC, OSM, S100A2, F2RL1, HMGB1, PSMC4, PAK3, IL22, PSMC1, CRHR1, HLA-G, CD22, AMH, RBP1, TLR3, IFNB1, LACRT, MC3R, CKLF, TYMP, LIFR, GNRH1, PAK1, NFATC1, GNAI1, FASLG, IL31RA, PLXNB3, GDF2, IL33R, CHUK, PTH2R, CALR, FPR2, BMP6, PSMD13, PSME3, ARRB1, CCL18, GHRL, MIA, MAP3K8, CXCL5, HSPA4, LCN6, CXCR4, IL7R, FLT3LG, FGF9, FGFR4, HLA-DRA, GH1, FGA, HFE, INSL5, MIF, IL11, HSPA2, KLRD1, TOR2A, HNF4A, DUOX1, TANK, PAEP, IFNG, IL17F, GALR3, GNRH2, GRP, HNF4G, S100A14, RABEP2, GNLY, AHNAK, GLP2R, FGFR3, GCGR, ITGAL, PSMD8, LHB, FSHR, IRF3, BMPR1A, UBR1, APOH, SEMA3B, SECTM1, STAT1, HTR3A, TNFRSF9, ABCC4, NLRX1, PGLYRP3, HRG, EGFR, CCL25, NR3C1, TPM2, COLEC12, SKIC2, CRABP1, PSMD7, NCR2, BMP2, DUOX2, GUCA2A, REG3G, NFATC3, IL17RD, FCGR3B, CMTM4, NFYC, ULBP1, SSTR5, LCN2, ADRM1, RLN2, CSK, ESM1, NENF, IAPP, MPO, IL17D, ENDOU, FABP2, PRLR, FGF11, SPP1, LANCL1, HDAC1, FGF18, RORB, SCT, CXCR5, VAV3, NR1I3, VEGFB, PRKCG, CARD11, CHIT1, DCK, AVPR1A, PPP4C, PIK3R5, IL17RA, NEDD4, PSMC6, SEMA4D, FGF19, PLSCR1, TNFRSF8, SLIT1, GFAP
